Paper: PMC10859382 (part 1 of 2)
Gene lists read by software from the paper's tables and supplementary files (Rummagene). Names were converted to human gene symbols, whatever the organism studied; row order is not kept.

Column: 41392_2024_1740_MOESM3_ESM.pdf-0-Gene_Symbol
Genes (43): ACSS2, ARHGEF2, BNIP3L, CALCOCO1, CCNG2, CD55, CLDN4, CREBRF, CSF1, CYBRD1, CYP3A5, DACT1, DHCR7, ENPP1, ERBB3, FAXDC2, GBP2, HBP1, HMGCR, HMGCS1, HSD17B7, IDI1, IGFBP1, KLHL24, MAN1A1, MOGAT3, MSMO1, MUC13, MVD, NDRG1, NPC1, NR4A2, OPTN, ORMDL3, PDK4, PTPRR, SAT1, SC5D, SLC16A4, SLC2A6, STARD4, THBS1, TRPM6

Column: 41392_2024_1740_MOESM3_ESM.pdf-1-YPEL5
Genes (46): ACSL1, AHNAK2, ALDOC, ALPG, ARFGAP3, ATG9B, BCO1, CDHR2, CFB, CREB3L3, DACT1, DNTTIP1, EFNA1, GSDMB, IL22RA1, INSIG1, IRS2, ITGB8, KLRC2, KRT23, LGALS4, LIPH, LRP10, LYZ, MGAM2, MXD1, OAS1, PCDH1, PCMTD1, PDK2, PELI2, PLSCR4, PNPLA6, PNRC1, RALGAPA2, RALGDS, RIOK3, SLC2A6, SQLE, TCP11L2, TMEM45B, TNFSF15, TSC22D3, TXNIP, VEGFA, WFDC3

Column: 41392_2024_1740_MOESM3_ESM.pdf-2-PCSK9
Genes (47): ACAT2, AKAP19, BKGD, CAPN5, CCSER1, CD82, CEACAM1, CIDEB, CYP4F12, CYP4F2, CYP4F3, CYP51A1, FBXL20, FDFT1, FMO5, GABARAPL1, HNMT, IL2RG, KIF13B, LEMD1, LMBRD1, LPIN2, MFGE8, MS4A8, MUC17, MYO7B, NCOA7, NCR3LG1, OCLN, PIM1, PLA2R1, PLCG2, PNPLA3, RABGAP1L, RNF103, SELENOP, SH3BGRL2, SLC44A5, SNX9, SYTL2, TFPI, TMEM150B, TMEM37, TNFSF10, TSPAN1, WSB1, YIPF4

Column: 41392_2024_1740_MOESM3_ESM.pdf-3-KDM5B
Genes (44): ACKR3, ADAM28, ADSS2, ARHGEF38, ASS1, BCL6, CD46, CEACAM5, CHPF, CLDN12, CYP1A1, CYP2S1, CYP4F11, DDIT4, ERN1, GDA, GNE, GPA33, HDAC11, HSD17B12, IDS, JAG1, KLRC3, LAMA4, MXI1, MYO1D, MYO6, NBEAL1, OSBPL2, PABIR3, PIK3IP1, QPRT, RDH11, SAMD12, SEL1L3, SLC2A6, SLC49A4, SLC50A1, SLCO2B1, SPINT1, TBC1D8, TM7SF2, YPEL3, ZNF841

Column: 41392_2024_1740_MOESM3_ESM.pdf-4-NBR1
Genes (48): ALPP, ANKRD36, ARHGEF2, ARRDC2, ATP13A2, BHLHE40, BLTP1, C1orf52, CBLB, CCN2, CD68, CDC42EP2, CLCN6, CLMN, COX6B2, DNAJB9, DUSP1, GALNT5, GCNT3, GOLGB1, GRB7, GRN, IRAK2, IRS2, KCTD7, LMO7, LPCAT4, LSS, MINDY2, MNMIP1, MTMR11, MVK, NABP1, PLAG1, PTPRJ, PTPRN2, PYGB, RBCK1, RDH10, SLC35A3, SLC45A4, SLC7A11, SOD2, SREBF2, TMEM176A, TRIM31, TSPAN3, ZSWIM6

Column: 41392_2024_1740_MOESM3_ESM.pdf-5-ANTXR2
Genes (47): ACSL3, ANKRD40CL, ANKZF1, AOAH, ATG2A, ATP2A3, ATP9A, BACH1, CACNA2D4, CDHR5, CFLAR, CHAC1, CTSS, FADS2, FBXO32, GBP3, GNAI1, GRAMD1C, HNF4G, IDH1, JMY, LGALS8, LXN, MAPK8IP3, MGLL, MMP14, PARP14, PCMTD2, PNPLA8, PRKAB1, RICTOR, SCD, SEMA6C, SH3BP2, SLC14A1, SORT1, TAPBP, TM4SF4, TMEM176B, TMEM59, TNFRSF10B, TRAK1, TRIB3, TSPAN8, ULK1, VIL1, ZNF846

Column: 41392_2024_1740_MOESM3_ESM.pdf-6-IRF9
Genes (46): ABCA7, ATF3, BEND7, BTN3A2, CAPN8, CDH1, CDKN2A, CIRSR, CLIP2, CYP24A1, DDIT3, DHRS7, EGR1, ERG28, ERMP1, FDPS, GLMP, HERC4, HERPUD1, HLA-E, IFRD1, IL18, ITGA2, JMJD1C, LUM, NFKBIZ, NR1D1, PLAUR, PON2, PRXL2A, RASSF6, RHOF, RIN2, RMND5A, SDCBP2, SLC20A1, SQSTM1, SRPX2, STXBP1, TMEM97, TP53INP1, TTC17, TTLL6, VIPR1, WBP2, ZNF320

Column: 41392_2024_1740_MOESM3_ESM.pdf-7-CTAGE8_CTAGE4
Genes (45): ANKRA2, AOC1, AZIN2, B2M, CASTOR2, CCNDBP1, CTTNBP2NL, DGKE, DPYSL2, EPB41L5, EPG5, EPS8L3, FGFR4, FSD1L, GOLGA8B, GPCPD1, GSN, GTPBP1, HIVEP1, ITGB4, ITGB6, KDM3A, KLF6, LPGAT1, MGAT4B, N4BP2L2, NPIPB4, NPIPB6, NSDHL, PADI1, PGPEP1, PHF3, PLSCR1, PNPLA2, RAB11FIP1, SLC12A6, SLC40A1, SP1, STON2, STXBP3, TDRD7, TMIGD1, TOB1, TOM1, ZMYM5

Column: 41392_2024_1740_MOESM3_ESM.pdf-8-ABHD2
Genes (48): AKAP12, APPL2, ARHGEF28, ARHGEF5, ASAH1, CEMIP2, CTAGE8, DDX60, EBP, EID3, ETV1, FAM53B, FBXL2, FUCA1, HSD17B2, KLHL28, LGALS9, LRP1, MAP3K8, MIA2, MYADM, NPIPB11, NPIPB15, NPIPB3, NPIPB8, NR1I2, OGA, ORAI3, PANK3, PARP8, PDZK1IP1, PHF1, PI4K2A, PPARA, PRSS22, RHOU, RIT1, RNF19A, SEPSECS, SERINC1, SLC2A13, SLC6A20, TCN2, THSD7A, TNIP1, TOX3, VSIR, WDR19

Column: 41392_2024_1740_MOESM3_ESM.pdf-9-PLXNA3
Genes (42): ACOT1, ACSL4, ADIPOR2, ANO9, ATG13, ATG2B, ATP2B4, CD58, CHP1, CHST4, DNM2, DSG3, DUSP11, FAM8A1, FRMD3, GATAD1, GPR137B, IGFBP3, LGMN, LRATD2, MAP1LC3B, MAPK3, MEF2D, OSER1, PCYT2, PDLIM5, PDP2, PJA2, PTPRH, PUS10, RB1CC1, RESF1, SATB1, SEMA4B, SP110, SPAG9, TMEM140, TMEM63A, UBE2B, USP53, ZMYM2, ZNF514

Column: 41392_2024_1740_MOESM3_ESM.pdf-10-TRAF5
Genes (45): ANKRD10, ASNS, BDH1, CACNA1A, CALCOCO2, CCL20, CD164, CDYL, CITED2, CPNE8, CRYL1, CSNK1G3, DENND5B, DRAM2, DYRK2, ERICH1, FASN, GFPT1, HDAC5, HIBADH, IGBP1, ITM2B, KDM7A, LDAF1, MTHFR, NAV3, NMRK1, NPIPB5, NPIPB9, PDE4D, PLBD1, PROS1, RASA3, RIMOC1, RNF19B, RSRP1, SHISA4, SLC2A6, SLC30A1, SP100, TBC1D15, TBC1D23, TINAGL1, TK2, TTC14

Column: 41392_2024_1740_MOESM3_ESM.pdf-11-WDR26_MIR4742
Genes (45): ABCA5, ANK3, ATOSB, CCN1, DMBT1, DNAJC28, DUSP6, ERCC5, FCHSD1, GALM, HGD, HGSNAT, HIBADH, HSD17B11, IGF2R, INPP5K, KCTD11, KLHDC2, LIPG, MSI2, NADSYN1, NAIP, NALF1, NHERF4, PCDHB14, PCYOX1, PIKFYVE, PRKCA, SERINC2, SLC29A2, SLC35F5, SMNDC1, SSTR5, STN1, SUSD6, SYDE2, TDRKH, TNFSF9, TP53INP2, TPCN1, TSPAN31, TTC39B, VCAN, WDR59, ZFP57

Column: 41392_2024_1740_MOESM3_ESM.pdf-12-ENTPD4_LOXL2
Genes (46): AMBRA1, APOBEC1, ARHGEF35, ATP6AP1, BET1, BTG2, C6orf141, CCDC120, CHN2, CTDSP2, DENND4C, ELAPOR2, ELOVL5, EML6, FRK, HMBOX1, IBTK, IFNAR2, IGF1R, MOSPD2, MTURN, NFAT5, PARP4, PATJ, RBMS2, SCNN1A, SEC24D, SIDT2, SLC35E2B, SPIRE2, TAS2R4, TAX1BP1, TBC1D20, THSD4, TIA1, TJP1, TLR6, TMEM53, TRIM15, TRPC1, VPS13C, WWP1, XRN1, YPEL2, ZFYVE1, ZNG1E

Column: 41392_2024_1740_MOESM3_ESM.pdf-13-JUND
Genes (46): AFF4, APP, ARHGAP5, BAZ2A, CASP10, CCNL2, CDKN1A, CLDN7, CLK3, CPD, CYTH2, DRD2, DUSP3, DYRK1B, EFEMP2, ERBIN, ETNK1, EZH1, FAM149B1, FGL1, FHL2, GTF2IRD2B, HIVEP2, KCNK1, LHFPL2, LRRC66, MAP2K5, MBOAT7, MYO1E, NFE2L2, NUDT4, PBXIP1, PLAAT3, PTPRK, RBL2, RCAN1, SCCPDH, SGCE, SLC2A1, SLC35E2B, SLC52A3, SLC67A1, SLC9D1, SOS2, TRIM2, ZNG1B

Column: 41392_2024_1740_MOESM3_ESM.pdf-14-2-Mar
Genes (44): AMIGO2, ARRDC3, C4orf36, CCSER2, CMTM3, COG7, COQ10B, CREB3L2, CTSK, DENND4A, DMTF1, EMP3, ESCO1, FGD4, FOSL2, GAREM1, GNB5, INSR, ITSN2, JUN, KCNK1, MLXIPL, NBPF8, P4HA1, PECR, PIP4P1, PMAIP1, POLD4, PTTG1IP, PXDC1, RIGI, SERPINE2, SESTD1, SMC3, SORL1, TJP3, TMC7, TMEM50B, VNN1, WDTC1, ZER1, ZNF394, ZNF655, ZNG1A

Column: 41392_2024_1740_MOESM3_ESM.pdf-15-SYF2
Genes (41): ABHD3, AKR7L, ATG9A, BCAS3, C1QTNF6, CDK5RAP3, CYP2B6, CYTH3, FA2H, FEM1C, FOXL1, GDF15, GGPS1, GPCPD1, H6PD, HINT3, HLA-DMA, INPP5D, KDM6B, LPP, NAGA, NCOA3, PHYKPL, PMM1, RALGPS2, RAPGEF2, RMC1, RRAGC, RUNX2, SLC16A13, SLC25A36, SNAP23, SPG7, SRPX, TMEM135, TMEM41B, TNP2, UTRN, ZDHHC9, ZNF224, ZNF91

Column: 41392_2024_1740_MOESM3_ESM.pdf-16-ADGRG6
Genes (45): AARS1, ACVR2A, ADGRF1, AZGP1, BLZF1, CNPPD1, CYTH1, DCAF5, DIAPH2, DMRTA1, DOCK6, EFCAB13, F11R, F5, FBXL4, FGD5, FLNB, FLRT3, FNDC3B, GJB1, GUCY2C, GULP1, HAGH, HERC3, IL10RB, IST1, MACC1, NANOG, NR2C1, OGT, P2RX4, PNPLA1, POU5F1, SERINC3, SMPDL3A, TRAM1, TRIM4, TVP23B, UBN2, UGCG, USP11, WNK4, ZNF189, ZNF432, ZNF585A

Column: 41392_2024_1740_MOESM3_ESM.pdf-17-CCNG1
Genes (47): ACSF3, AHNAK, ATP8B1, C6orf89, CATSPERE, CDC42BPA, CPLANE1, CRBN, DNMBP, DYRK1B, EGLN3, ERAP1, FILIP1L, FNIP1, FRRS1, GCLC, HINFP, MANBA, ME1, MSLN, NBPF19, NCOA2, NFKBIA, NMT2, PDK1, PI4KA, PNISR, POMT1, RTN4R, SEC14L2, SLC38A2, SPAG4, SPRY2, STING1, TBC1D25, THNSL2, TMEM127, TRIM23, TTLL3, UPRT, XIAP, ZBTB4, ZFAND3, ZFP36, ZNF217, ZNF708, ZNF791

Column: 41392_2024_1740_MOESM3_ESM.pdf-18-TRIP10
Genes (43): ACOX1, AK7, ANKRD36, ANKRD36B, ARHGAP29, ATXN1, BTBD9, C17orf67, CLDN1, CLK4, CNOT6L, CORO1B, CTBS, CYSTM1, DAB2, DNAJB2, ECH1, ERRFI1, FAM114A1, FBXL12, INPP5F, JOSD1, MYSM1, N4BP1, NBPF15, RSPH3, SCAMP1, SGPP2, SH3PXD2A, SLC29A3, SLC44A4, SWAP70, TBC1D2, TC2N, THBS2, THBS3, TMEM184A, TMEM184B, TSTD1, TUT7, VPS41, WDSUB1, ZNF780B

Column: 41392_2024_1740_MOESM3_ESM.pdf-19-ATP11B
Genes (46): ACBD4, AGBL2, BAIAP2L2, CLRN3, DEPDC7, DHRS9, EIF2AK3, ERO1A, F2R, FZD4, GDPD1, GOLGA8N, GOLM2, GPATCH2L, GPER1, HSPBAP1, ITGA10, ITPR2, LRRC37B, MAPK6, MTMR10, MUC3A, NPIPA2, PGM3, PLD1, PLD3, PRKAB2, PRKACB, PRSS8, PSAP, RRM2B, RSF1, SECISBP2L, SGMS2, SLC41A2, SQSTM1, TMEM63B, TSC1, TXNDC16, VAMP4, VAT1, WFDC10B, WIPI2, YIPF5, ZBTB1, ZNF283

Column: 41392_2024_1740_MOESM3_ESM.pdf-20-ATXN7L1
Genes (47): AHR, AKR1C2, ALOX5, ANXA3, ARID4A, ARRB1, ATM, ATOSA, BAIAP3, BIVM-ERCC5, CALML4, CARHSP1, CMTR2, CRIPT, CSRNP1, DNASE2, EPS8, FAM110C, FHIP2A, FOXO4, FOXP2, GNS, HYAL1, KLHDC1, LMBR1L, LRCH1, LRRC1, MAPRE3, MIA3, NAPEPLD, PGD, PIK3C3, PRKG1, RBM39, RHOU, S100A14, SAMD9, SPTBN1, SRC, USP30, VCPIP1, WHRN, WNT2B, ZC3H6, ZEB1, ZKSCAN1, ZNF226

Column: 41392_2024_1740_MOESM3_ESM.pdf-21-SLC25A6
Genes (47): ABI1, ACLY, ADAM8, AMFR, BPNT1, CCDC14, CCNI, CDCP1, CXCL16, DNAH1, DNM1, FHIP1B, GK, GPR52, GPRC5C, HDHD3, ITCH, KALRN, LGALSL, LONRF1, LRIF1, LTA4H, MAFF, MAGI1, MAML2, MTMR3, MYO1E, MYOM3, NOSTRIN, OR2A4, PADI1, PLEKHM3, PROX1, PRPF18, SANBR, SLC25A45, SMG1, SP140L, SPIDR, SYNPO, SYT17, SYTL5, TM2D1, TM4SF19, TMEM106B, TTC3, ZNF160

Column: 41392_2024_1740_MOESM3_ESM.pdf-22-FAM175A
Genes (45): ABHD3, ALDH2, ALG13, ARFGEF1, BMP1, CDKN2B, CFI, CHMP1B, CLDN3, CPVL, CREBZF, CUX1, DNAAF11, EIF1, ETV6, FOXO1, GRAMD2B, IL17RC, INPP1, LPAR6, LPIN1, MKRN1, MMAB, NBPF1, NBPF20, NDFIP2, NFIL3, NT5E, NUMB, PTGR1, RGL2, SAV1, SDHAF2, SLC10A5, SUN1, TCAIM, TMEM87B, TNFRSF10D, TOM1L1, TRIB1, TUBE1, WDR48, ZFP14, ZNF235, ZNF706

Column: 41392_2024_1740_MOESM3_ESM.pdf-23-HADHB
Genes (46): AKR7A3, AQP7, BAZ2B, BIRC2, BLCAP, BMPR2, BRAF, C1RL, CEP95, CLSTN1, DQX1, DST, DUSP18, ETV3, FHDC1, GABBR1, GDPGP1, ITGB5, KAT2B, MATCAP2, MCF2L, NALF1, NPIPA1, NT5C3A, OSMR, PAK1, PITPNC1, PRAP1, RAPGEF2, RIPOR1, RNF14, SAMD8, SCG2, SLC25A6, SLC2A14, SORL1, STAG2, TMEM120A, TSPAN6, TST, WDR26, ZNF223, ZNF26, ZNF33A, ZNF608, ZNF611

Column: 41392_2024_1740_MOESM3_ESM.pdf-24-ANKRD20A1_ANK
Genes (46): A1CF, ARAP1, ARHGEF12, AUH, B4GALNT3, BSDC1, CASP4, CAT, CEP68, CMBL, DIP2C, DYNC2LI1, ELF3, FBXO38, GPR107, GPR35, GRINA, HSH2D, KCNH2, KHNYN, KMT2E, LAMP2, MERTK, MINK1, MOB3C, MUC1, NKTR, NPIPA7, PLXNB1, POGZ, PRSS12, RASA3, RNF2, RNPEPL1, SARAF, SCIN, SCML1, SEMA3A, SERPINE1, SPINT4, STK3, TMEM39A, USP34, VRK3, ZNF221, ZNF358

Column: 41392_2024_1740_MOESM3_ESM.pdf-25-ECHDC2
Genes (48): ABHD4, ACHE, AGO4, AK3, ANKRD50, ARGLU1, ATAD1, C1orf116, CACNB1, CAST, CBX7, CEBPG, CNNM2, CNTNAP3, COPB1, FCGRT, GOLGA8O, HECTD3, HK2, IMPA1, INAVA, KIF16B, LENG8, MYOM1, NCOA6, PML, POGZ, PRSS3, PTPN3, PXK, RNF38, RSAD2, SCP2, SEC24A, SGK3, SIGIRR, SLC25A40, SLC71A1, TBC1D3E, TM4SF5, TMF1, TNKS2, TRAPPC6B, TSG101, TWF2, WASHC3, WHAMM, ZFYVE27

Column: 41392_2024_1740_MOESM3_ESM.pdf-26-RWDD2A
Genes (45): ABCC3, ANKIB1, BICDL1, BRWD1, C9orf85, CBFA2T2, CDK19, DCTN2, DDAH2, ETHE1, HEATR5A, HLA-A, IFIT2, IFITM1, IFNGR2, IGF2BP2, INO80B, KDELR3, KRT20, LIMCH1, LONRF3, MKLN1, NAIP, NBPF12, NEK9, NPIPA3, NPIPA5, NUMA1, PAQR6, PIK3C2A, POLI, RAPGEF5, RRBP1, RUFY2, SLC39A10, STK38, TBC1D8B, TFE3, THRB, TIMM10B, TMEM245, ZFAND2A, ZKSCAN8, ZNF33B, ZSWIM5

Column: 41392_2024_1740_MOESM3_ESM.pdf-27-KLC4
Genes (48): ABTB1, ACBD5, ACSF2, ADAM20, AGO2, ALS2, APOL1, APPBP2, ARHGAP42, ARID5B, ATF2, AXL, BBS9, BNIP2, CCNJL, CRIM1, CTPS2, CTSA, DENND3, EPB41, GABARAP, GLCCI1, INO80D, INSIG2, ITFG1, ITPK1, KATNBL1, LCOR, LITAF, LMTK2, MBNL2, MED28, NHLRC3, NUCB1, OTUD5, PHLPP2, PLEKHA7, RAB22A, RBM24, RBM41, SETX, SLC35A1, SMAD3, SMCHD1, SVIL, TRIQK, TTYH3, USP54

Column: 41392_2024_1740_MOESM3_ESM.pdf-28-NCMAP
Genes (45): ADAM17, AKR1C1, ANKRD29, ARL5B, ATP9B, ATXN3, CDH17, CLN8, CYB5B, DENND10, EGFR, EPS8L2, FAM3C, FGFR1OP2, FLVCR1, GNG4, IYD, JAK1, KCTD5, LARP1B, MACO1, METTL27, MFSD8, NBPF9, OAT, OSGIN1, POGZ, PTCH1, RABGEF1, RASA1, SAMTOR, SCARB2, SESN2, SIAE, ST3GAL4, TLR4, TM4SF20, TMEM263, TUFT1, UAP1, UBR2, WWP1, ZNF337, ZNF417, ZNF585B

Column: 41392_2024_1740_MOESM3_ESM.pdf-29-PRSS21
Genes (47): ATG12, AVL9, BFAR, CAMK2D, CCDC91, CCNL1, CTAGE6, CTSD, DOP1B, EPPK1, ETFA, EXOC1, EXOC6B, FAM50A, FMR1, GTF2IRD1, HTR1D, KIAA1217, KIF3B, KMT2C, LGALS3BP, LRP6, MREG, MYEOV, NBPF11, NINL, NR4A1, PCDHB9, PHF20L1, PIK3CA, RAB5B, RHPN2, RNF141, RNMT, RPS6KA3, SFXN3, SLC33A1, SLC6A8, TAS2R14, TLE1, TMC4, UBL3, ZDHHC3, ZNF248, ZNF253, ZNF567, ZNF780B

Column: 41392_2024_1740_MOESM3_ESM.pdf-30-ITPR3
Genes (42): ACOT2, ADPRM, ANO6, BBS1, CD9, DUSP5, DYNLRB1, EDN1, EIF1B, FAM13A, FBXO44, FNBP1L, FOXN2, GCC2, HBEGF, IL6R, JUP, KBTBD3, LYSMD3, MPZL2, MYADM, NBAS, NBPF10, NPR2, NR1D2, ODF2L, ORC4, PARP12, PIWIL1, PLS1, PPP1R3B, PRDM1, RNF11, SAT2, SEZ6L2, SHFL, SLC39A10, VPS11, XYLT1, ZNF44, ZNF799, ZNF91

Column: 41392_2024_1740_MOESM3_ESM.pdf-31-CAST
Genes (42): ACSL5, ACSM3, ALAS1, ANKRD36C, ATF4, BRWD3, C1orf115, CARNS1, CCDC68, CHMP5, CPEB4, CTSH, EFNA5, FAHD2A, GALE, GCNT2, HEPH, IFIT3, ITPRID2, KIF1B, MIGA1, MMEL1, OSBPL10, PCSK5, PLA2G15, PPP1R21, PPP2R5C, PRR15L, PRR4, RAB6A, RIPK3, STARD10, TAS2R3, TDP2, THSD4, TMCC1, TPP1, TRANK1, TSPYL2, ULBP1, YIPF3, ZNF254

Column: 41392_2024_1740_MOESM3_ESM.pdf-32-SGTB
Genes (46): ALS2CL, AP1AR, BRD10, CD46, CLDND1, DOK1, DUSP16, EFHC1, ELOVL7, GPR155, HERPUD2, HMGCL, HPGD, JUNB, KCNK5, LIPA, LYPLAL1, MBD6, MEIS2, MFNG, NCOA1, NDEL1, PAQR5, PDK3, PLEKHG6, PTP4A3, PTRHD1, RAB18, RAMP1, SLC17A5, SLU7, SNX16, SPPL3, TANC1, TIGD2, TLDC2, TMEM139, TMEM8B, TMPRSS2, UACA, UBTD2, VPS11, ZNF430, ZNF699, ZNF75D, ZNF83

Column: 41392_2024_1740_MOESM3_ESM.pdf-33-KANSL1L
Genes (47): APOBEC3F, BIVM, CAMLG, CDA, CDK17, CDYL2, CNST, CTAGE9, DAAM1, DCAF6, DMXL2, EVI5, FOXP1, HNF4A, IFIH1, IFNGR2, KCTD13, MCL1, MICA, MPST, NAPG, NXPE3, OBSCN, OTUD1, PEDS1, PLCXD1, POGZ, POLG2, QSOX1, RAB5A, RASSF7, RBM33, RNF207, SEMA3A, SLC66A3, SPAG1, STK17B, TACC2, TAPBPL, TMEM144, UNC13B, WDFY2, YOD1, ZFC3H1, ZNF225, ZNF449, ZNF493

Column: 41392_2024_1740_MOESM3_ESM.pdf-34-CNTNAP3P2_CNT
Genes (47): ADAM10, AP3S1, ARSL, ATG14, BCAS1, BCLAF3, BTN3A1, DNAJB4, DORIP1, DUSP22, DYNC2I1, DYRK1B, FOXO1, FOXO3, GLIS2, HSPA13, LACTB, LRRC37A3, LTBP3, LURAP1L, LUZP1, MMUT, NIPA1, NTN4, OPHN1, PARP3, PIK3CB, PLCXD1, PSEN1, RAB26, RAPGEF3, RARRES1, RETSAT, RPS6KA5, SH3YL1, SLC25A23, SLC38A9, SNAPC2, SREBF1, SRP54, STX5, TAS2R5, TCIRG1, TXNRD1, UBE2H, USP47, WIPI1

Column: 41392_2024_1740_MOESM3_ESM.pdf-35-SRSF5
Genes (41): AFF1, ANXA2R, ATE1, BCL2L14, BMAL1, CGN, CHKA, CNGA1, CNOT8, DMXL1, DOCK9, FEM1C, GAB2, KIAA1143, LRRC8A, MAP3K5, MINDY1, MORC3, NDST1, NFKB2, NR6A1, OCIAD2, OS9, PADI1, PCCA, RETREG2, RNF168, RPS6KA1, SNX21, SNX33, SPRY4, TEP1, TESK2, TLR3, TNFAIP2, TRIB2, TSKU, VSTM2L, ZBTB34, ZNF12, ZNF776

Column: 41392_2024_1740_MOESM3_ESM.pdf-36-NPEPPS
Genes (46): ACVR1, AKAP9, ALDH6A1, ALPK1, ANKRD12, ARRDC4, CASP9, CDC42SE2, CELA3B, CYLD, FLCN, FYCO1, GOLT1A, HRCT1, IL17RE, LATS2, LYSMD4, MAFK, MICAL1, MICU1, MOSPD1, MPZL1, MYL12A, NBPF14, NPSR1, PPL, PPM1A, PRKAR1A, PRODH2, PTK2, PTPRE, REL, RTN2, SCPEP1, SEMA4G, SGPP1, SLC36A4, SMIM22, SRI, STXBP5, TMPRSS4, WASF2, WASHC2C, ZNF284, ZNF587, ZNF821

Column: 41392_2024_1740_MOESM3_ESM.pdf-37-HECA
Genes (40): ANKAR, ARID4B, ATF6, CDHR3, CERS5, GGT7, GIPR, GOLGA4, HLA-C, IL32, JAK2, LIG4, LRP6, LSMEM1, MSL1, MXRA7, MYO15B, MYO9A, NFRKB, NPIPA8, NR2F1, PAOX, PGM5, PRKCZ, RNF122, RNFT1, RXRB, SLC27A1, SNED1, SSBP2, STK40, SYS1, TMEM198, UBA6, VPS8, ZDHHC19, ZNF292, ZNF506, ZNF626, ZNRF2
